Paper: PMC4691638
Source: Rummagene, which extracts columns of genes from supplementary tables. Genes are given as human symbols even where the study used another organism, and not in the table's order.

Column: 973298.f1.docx-0-Unnamed_0
Caption: Supplementary Table 1 shows the association of Parkinson's disease risk with genotype estimated using logistic regression adjusting for covariates age and gender
Genes (5): ADAM10 BACE1 BACE2 CLU PSEN2
